Gene lists read by software from the paper's tables and supplementary files (Rummagene). Names were converted to human gene symbols, whatever the organism studied; row order is not kept.

Genes (44): PYDC1, UBE2Q2, RASD1, SFPQ, SLIT2, NAE1, WRN, STK40, SLC22A5, RGS10, TGIF1, PML, PRMT5, ZNF841, TRIM24, LIPG, ZNF556, PCYT1A, SALL4, PSMD4, KAT6A, UBC, PSPH, NCOR2, PCNA, PKN3, YEATS4, PRSS22, RAF1, PICK1, ZKSCAN5, NFKBIZ, TFAP2A, RPL13A, PHF8, NOP10, PRAME, ZNF223, SATB1, RBL2, TCF7L1, USP10, MYH3, THAP1
Column: cb500018s_si_002.xls-Supplemental_Table_4-Unnamed_229
Caption: cb500018s_si_002.xls

Genes (44): SMC5, PROX2, ZNF862, RBM5, PLCD3, PSME2, NOP2, PXN, TICAM1, NACA, UBE4B, SEC63, SMARCA2, ZMIZ2, ZNF23, RPS6KA2, WWC1, RAPGEF4, PITX3, NECAB3, TEAD2, TRIM71, STYK1, RGS12, PMM1, NELFCD, UBE2L3, PTMA, PRDM2, PICK1, USP3, ZNF560, PRTN3, PDE4A, TFDP2, RAF1, NCOA6, SATB1, ZBTB22, RBBP8, MYO6, LPAR3, SFRP1, NGFR
Column: cb500018s_si_002.xls-Supplemental_Table_4-Unnamed_230
Caption: cb500018s_si_002.xls

Genes (44): SOX17, TXK, NCOR2, RBL2, UHRF1, NPAT, RASD1, ZNF114, NKAP, TESC, PSPC1, PDE4B, NCBP2, TLE1, PSMA3, RELB, SATB2, PIH1D1, USP33, TG, SFRP2, SMC5, ZNF562, PLAGL1, RBM5, PRIM1, SUCLA2, THAP1, PRPF3, ZNF236, RAF1, NEDD4L, POLI, UEVLD, PLEK2, LRP5, CAVIN1, MYOCD, RRN3, ZNF879, XBP1, SETD1A, RGS20, ZBTB4
Column: cb500018s_si_002.xls-Supplemental_Table_4-Unnamed_231
Caption: cb500018s_si_002.xls

Genes (42): PTBP2, RGS3, RBL2, PSMA4, RASA4B, TGFBR1, NPM3, SOAT1, PDE4C, TFAP2A, NACA, SGK3, REST, NDRG2, PIM2, ZNF264, UBB, RXRA, RBM5, PRKAG2, NKX2-1, UFC1, YAP1, NCOA6, ZNF579, ZNF91, USP34, TLE4, NFIA, SOX7, PML, PRPF40B, RBBP8, PLXNA3, SYN1, MACC1, UIMC1, POLN, TICAM1, ZC3H8, SEPSECS, ZNF169
Column: cb500018s_si_002.xls-Supplemental_Table_4-Unnamed_232
Caption: cb500018s_si_002.xls

Genes (43): ZSCAN10, RBM5, PLEK2, PLXNC1, UBC, SIN3A, SP3, ZFP90, SPAST, NPAT, SETD1A, UPF3B, TGFBR1, RDH10, PRMT5, PDE5A, PRPF8, NR3C1, TLE1, RGMB, NAV2, TGIF1, NCOR2, PSMB2, SIAH1, REST, PTK2, ZNF586, USP4, POLR1B, MAFA, RYK, UHRF1, RGS5, TFDP2, RBL2, NEDD4L, NFKBIZ, YEATS4, ZNF274, ZNF184, PMM1, TP53INP2
Column: cb500018s_si_002.xls-Supplemental_Table_4-Unnamed_233
Caption: cb500018s_si_002.xls

Genes (43): POLR3A, NKAP, NECAB3, PELP1, RLF, PML, SP8, TIA1, ZIK1, TGFBR1, NCOA6, RGMB, SALL4, REST, PSMD4, SIL1, UBE2L3, NEIL2, MAK, NR3C1, SFPQ, ZNF304, VPS72, RHBDF1, PDGFRA, TRERF1, POLI, THBD, CAVIN1, PLOD2, NR3C2, ZNF600, ZBTB22, UIMC1, RELB, ZSCAN2, UST, SIRT7, SPEF2, PRPS2, ZNF217, PROX2, TLE4
Column: cb500018s_si_002.xls-Supplemental_Table_4-Unnamed_234
Caption: cb500018s_si_002.xls

Genes (43): USP10, PER1, POLN, POM121, PLSCR2, TGFBRAP1, RFC2, PELP1, ZNF362, NRBF2, TP53INP2, ZNF613, ZNF223, RFFL, NEK11, PRPSAP1, ZKSCAN5, SMARCA2, WDR5, SIN3A, SFRP1, PRPS2, NKX2-1, RNF168, RGS10, NCOR2, ZZZ3, POP1, TRIM24, TP53BP2, SATB1, RNF128, MAML2, SRP54, RIF1, UHRF1, PSME2, TLK1, PYDC1, NEDD4L, SP9, RGMB, ZBTB4
Column: cb500018s_si_002.xls-Supplemental_Table_4-Unnamed_235
Caption: cb500018s_si_002.xls

Genes (43): PRPSAP2, RHOV, TNIK, NGFR, RFC3, NRG3, TRERF1, RLF, SKIC8, ZNF23, PER1, SATB2, NDRG2, PTK2, ZNF669, POLR1B, ZNF37A, USP3, ZC3H8, PPIG, UIMC1, PHF13, NPAT, RNF128, PRPSAP1, RGS20, STEAP4, PML, SIN3A, MAP3K1, RNF168, SPTBN4, TRIM71, TRIM5, NT5C2, SIRT3, PPP2R3A, TGIF1, SMURF1, NFIA, RAB3GAP1, RNF187, ZMIZ2
Column: cb500018s_si_002.xls-Supplemental_Table_4-Unnamed_236
Caption: cb500018s_si_002.xls

Genes (43): SFPQ, SNX6, RFC4, PSMA3, ZNF677, NFKBIZ, RNF187, NFASC, ZFP90, RAF1, NKAP, RLF, PHF13, ROR2, TSPAN2, PHF5A, TSC22D3, PMP22, RGS3, PTPN18, ZNF236, STIL, NR3C1, POLR3A, PTPA, PRPSAP2, RNF168, MAP4K5, NELFCD, NSD3, SIRT7, TRIM24, NUPR1, STK32B, ZNF394, NUDT5, RNF41, RNF128, ZNF114, PPP4R1, TNK2, UPF3B, USP33
Column: cb500018s_si_002.xls-Supplemental_Table_4-Unnamed_237
Caption: cb500018s_si_002.xls

Genes (43): ZNF423, SFRP1, NLGN1, PSPC1, ZIK1, NGFR, PTPN21, RNF41, RASD1, TPK1, RLF, SMC5, RPL13A, PSMA4, SULF2, RNF126, PHF5A, ZNF264, TXK, PRAME, NRBF2, MAPK1, RGS5, VPS72, ZNF700, SLC35A1, SOAT1, PRKAG2, WRN, ROR2, POP1, POLE4, RNF168, THAP1, ZNF169, TRIM5, USP34, OAS1, WWP1, PHF8, TTLL7, NKAP, STK32C
Column: cb500018s_si_002.xls-Supplemental_Table_4-Unnamed_238
Caption: cb500018s_si_002.xls

Genes (45): RNF187, SMN1, RPS6KA2, RPL13A, RPH3AL, TIA1, NMI, RNGTT, PICK1, TUB, SOX17, PRKCG, PTPRJ, STK40, RNF128, RBBP8, PSMB2, WDR33, YEATS4, SLMAP, ZNF713, TPX2, PPIG, POLR1B, ZNF274, NKX2-1, USP4, PSPH, ZNF430, ZNF184, UBB, TBCE, RLF, TSC22D3, WWC1, PHF8, P2RX4, PRDM2, P2RY1, RNF7, ZKSCAN5, SFRP2, NRG3, NHS, MAPK15
Column: cb500018s_si_002.xls-Supplemental_Table_4-Unnamed_239
Caption: cb500018s_si_002.xls

Genes (43): P4HA2, STYK1, PTPA, ZNF717, SMN2, TRA2A, TXK, NUPR1, RPL13A, UST, PRKG1, NPAT, ZSCAN32, MAPK9, ZDHHC21, SMURF1, UBC, TICAM1, PICK1, ZNF304, NKAP, NR3C1, TBX1, PARP10, RNF130, PRIM1, SOX7, RPS6KA2, UNC45A, PXN, PITX3, XBP1, ROR2, PSMD4, ZNF217, SIN3A, WDR5, POU4F1, RBL2, RRN3, ZMIZ2, PTMA, RNF168
Column: cb500018s_si_002.xls-Supplemental_Table_4-Unnamed_240
Caption: cb500018s_si_002.xls

Genes (42): TXK, NR3C1, MBNL1, SIRT7, SNRPC, PYDC1, SUCLA2, PRIM1, NKX2-1, ZNF114, NR3C2, PRAME, PLAAT3, TLE1, ZNF440, PRKG2, UBE2L3, P4HB, RNF187, ZNF362, SRP54, UBB, RPL13A, OAS1, PRKAG2, RPL22L1, WDR55, ZNF724, YAP1, RBM5, WDR5, CAVIN1, PITX3, RRN3, RUNX1T1, PSME2, TBX6, RPH3AL, ZNF223, SP110, PASK, RNF168
Column: cb500018s_si_002.xls-Supplemental_Table_4-Unnamed_241
Caption: cb500018s_si_002.xls

Genes (41): QSOX1, TCF7, MDFIC, SRP72, ZNF23, ZNF726, TLE4, SYN1, P2RX4, SKIC8, ZNF37A, RRN3, UBC, PRMT5, ZNF169, PLA2G4D, PRMT2, PABPC4, SOX17, PATL2, RXRA, NRBF2, ZNF445, RPL13A, NLGN1, REST, RNF182, PRKG1, RPL9, SP3, PSPC1, UHRF1, NRG3, ROR2, RBL2, PLAGL1, WNT1, SLIT2, TXNRD1, YEATS4, PRDM2
Column: cb500018s_si_002.xls-Supplemental_Table_4-Unnamed_242
Caption: cb500018s_si_002.xls

Genes (42): TP53INP2, RYK, RDH10, UBA2, SSU72, SP8, SALL4, ZNF460, RAB6A, TCF7L1, SOX7, TGFBR1, ZNF77, PAWR, PML, PRMT2, NSD3, NUP210, P2RY1, PAFAH1B1, WT1, ZBTB22, PLA2G6, UBE2L3, ZNF394, RGMB, UIMC1, RNF187, NRG3, ZNF236, PSMA3, RPS6KA2, MED30, NR3C1, SLPI, ZNF184, PTBP2, RUNX1T1, PROX2, RRN3, PRIM1, RPLP1
Column: cb500018s_si_002.xls-Supplemental_Table_4-Unnamed_243
Caption: cb500018s_si_002.xls

Genes (42): PMM1, NUPR1, PSMA4, TIA1, RGS10, RPN1, PRPF3, SP9, RXRA, WWP1, ST3GAL2, SALL4, PLAGL1, ZNF423, RELB, UBE2G1, ZBTB4, TRERF1, PAFAH1B1, RRN3, ZNF217, ZNF500, PAH, PRKAG2, NUP37, RNF220, PTMA, RUNX1T1, SATB1, PRMT5, PAX6, ZNF264, RAF1, UHRF1, PYM1, MEF2C, NRCAM, ZNF784, TEAD2, VPS72, SP110, SMARCA2
Column: cb500018s_si_002.xls-Supplemental_Table_4-Unnamed_244
Caption: cb500018s_si_002.xls

Genes (41): PBRM1, UBE2L3, NRG3, TERF2, ST6GALNAC4, PML, PSMB2, SMURF1, SSU72, PRNP, PAN2, TRIM24, SATB2, POLI, RFC2, TLK1, MIER2, PRMT5, SALL4, NUP42, RPS15, PRPF40B, YEATS4, ZNF274, ZNF223, XBP1, RXRA, CAVIN1, REST, PARP10, RNF24, ZNF789, ZNF430, ZC3H8, RGS20, OAS1, WT1, WDR5, UIMC1, SP8, ZNF501
Column: cb500018s_si_002.xls-Supplemental_Table_4-Unnamed_245
Caption: cb500018s_si_002.xls

Genes (42): P2RY1, WWC1, ZDHHC21, VPS72, MITF, POLN, SATB1, ZNF304, RNF41, NTNG1, UBE2L6, PRPF8, PUS7, ZNF502, PBX1, TESC, YAP1, PSMD4, NUPR1, SKIC8, ZNF23, ZNF799, RGS3, PTBP2, PASK, SNX14, PROX2, STRN3, RPS18, ST8SIA4, PMM1, SALL4, PARP4, SP9, SCAP, TNIK, ZSCAN32, RYK, RFC3, ZFP90, RFFL, TRIM5
Column: cb500018s_si_002.xls-Supplemental_Table_4-Unnamed_246
Caption: cb500018s_si_002.xls

Genes (42): RPS23, SSU72, WDR5, YWHAE, PNPLA8, TBL1XR1, PATL2, SUMO2, PBX4, ZNF516, PSME2, ZIK1, SEPSECS, RNF44, XBP1, UBE2O, SATB2, POLR1B, PRPS2, RHBDF1, PRPF3, MRTFA, PAFAH1B1, PAWR, NSD3, RGS5, SCARB1, SALL4, ZNF236, ZNF841, TNK2, ZNF362, SATB1, RAB5C, NTNG2, OAS1, TFAP2A, RFC4, PTK2, TSC22D3, ZNF440, SNX6
Column: cb500018s_si_002.xls-Supplemental_Table_4-Unnamed_247
Caption: cb500018s_si_002.xls

Genes (42): MLXIPL, PTK7, ZNF862, TFDP2, POLI, SECTM1, RLF, TPK1, RAB6A, PARP10, TBL1XR1, ZNF445, PBXIP1, PAX6, SEPSECS, SCAP, SATB1, SETD1A, UBE2Q2, WNT1, PRPF40B, POLR3A, PAWR, RPS24, NUMA1, ZNF264, ZNF518B, SKIC8, PRPSAP1, TBCD, SATB2, TXK, TBX1, SOX17, ZKSCAN5, ZDHHC21, RNF168, YAP1, RNF7, P2RX4, PTH2R, ZNF37A
Column: cb500018s_si_002.xls-Supplemental_Table_4-Unnamed_248
Caption: cb500018s_si_002.xls

Genes (43): PCBD2, SCAP, SEMA6A, TBX1, ZNF394, MMP15, UBB, RPH3AL, POP1, PASK, WT1, PTK2, ZMIZ2, YEATS4, PBRM1, RNGTT, P2RY1, SATB2, PRPF8, UEVLD, TPX2, ZNF460, RBBP8, NSD3, RPS7, TBX6, POLN, PTPDC1, RNF182, ZNF556, SCARB1, ZNF423, TBCE, NUPR1, RNF168, PAX6, SOX7, TG, SFMBT2, ZNF879, PRPSAP2, ZNF274, SETD1A
Column: cb500018s_si_002.xls-Supplemental_Table_4-Unnamed_249
Caption: cb500018s_si_002.xls

Genes (40): SEPSECS, PATL2, RPL13A, ZNF500, TBX6, PBRM1, SETD1A, ZBTB22, RPS6KA2, ZNF114, PCGF6, SFPQ, ZNF423, RBL2, TRA2A, ZNF304, WWC1, P2RY1, SFRP1, WNT1, ZNF91, PRPS2, MORC3, RNF187, UBC, P2RY2, PBX1, TGFBR1, SCAP, UHRF1, TCF4, PTK7, PSMA3, ZNF560, PPIG, RRN3, NECTIN2, POLR1B, SFMBT2, SP3
Column: cb500018s_si_002.xls-Supplemental_Table_4-Unnamed_250
Caption: cb500018s_si_002.xls

Genes (41): ZBTB4, RNF220, UBE2L3, PSMA4, PBX1, SFMBT2, SFRP1, RBM5, SPOCK1, ZNF501, PTPA, SFPQ, WWP1, ZSCAN10, TGIF1, PBX4, RPL22L1, ROR2, ZNF562, POLR3A, SFRP2, PTPRJ, ZNF362, SETD1A, TIMM22, ZNF169, TCF7, WT1, PRPSAP1, UPF3B, RUFY1, TXK, PXN, TCF4, PAWR, ZNF430, RSL1D1, PCNA, P2RY2, MUC20, PARP4
Column: cb500018s_si_002.xls-Supplemental_Table_4-Unnamed_251
Caption: cb500018s_si_002.xls

Genes (39): RAB25, TCF7L1, SFPQ, VAT1, TXNRD1, ZNF579, WWC1, ZSCAN2, PBX4, POP1, SH3PXD2B, TLK1, RPL9, PAFAH1B1, RELB, PRAME, PCBD2, SFMBT2, PXN, MXI1, RUNX1T1, ZNF502, SPTBN4, SFRP2, RNF41, ZNF37A, PAX6, ZNF184, ZSCAN32, YAP1, THBD, ZC3H8, UHRF1, PDE5A, RRN3, TCF7, PRPSAP2, SFRP1, PSMB2
Column: cb500018s_si_002.xls-Supplemental_Table_4-Unnamed_252
Caption: cb500018s_si_002.xls

Genes (40): RNF7, RFC2, ZNF586, PSMA3, SFPQ, PDE6G, ZZZ3, PCF11, TEAD2, TCF7L1, RAB5C, PSMD4, TNIK, RPLP1, STIL, TLE1, YEATS4, VPS4A, RUNX1T1, ZNF440, PAX6, PCLO, SFRP1, PBXIP1, SIAH1, ZNF217, SGK3, ZNF394, MYO6, UBA2, PYDC1, ZFP36L2, UIMC1, RXRA, PPIG, WWP1, SFRP2, PBRM1, PRDM2, ZNF516
Column: cb500018s_si_002.xls-Supplemental_Table_4-Unnamed_253
Caption: cb500018s_si_002.xls

Genes (40): TPST2, ZNF223, S100A2, WRN, UBE2G1, RFC3, PCNA, TEAD2, SALL4, SIAH1, PCGF6, PCBD2, RAB25, PTPA, RXRA, SFRP2, PRIM1, PSME2, SGK3, STRN3, RPN1, ZNF445, PBX1, PBRM1, ZNF423, VPS72, RAC1, SIN3A, SFRP1, PSMA4, ZNF518B, ZBTB22, ZFP90, TNNT2, PDGFA, YAP1, MYOCD, TERF2, ZNF600, RPL13A
Column: cb500018s_si_002.xls-Supplemental_Table_4-Unnamed_254
Caption: cb500018s_si_002.xls

Genes (38): ZIK1, SIRT7, TERF2, ZNF613, PRAME, RAF1, PCNA, YEATS4, TRIM13, PDGFRA, UBE2L3, PBX1, PBX4, ZNF460, PRKAG2, WDR5, ZNF23, SGK3, TESC, TP53BP2, KAT6A, PSPC1, ZNF556, RAB26, SIN3A, ZBTB4, RPS15, SFRP2, RFC4, RPL22L1, ZNF430, XYLB, PDCL, SULF2, SATB1, SALL4, PCGF6, PSMB2
Column: cb500018s_si_002.xls-Supplemental_Table_4-Unnamed_255
Caption: cb500018s_si_002.xls

Genes (69): BTD, PSAP, UBC, CDC42, TXK, RNGTT, MXI1, FUT8, MGST2, MITF, DSE, MEF2C, RIN2, BCL6B, CCDC80, ETV6, UBE2L3, RGMB, CALCOCO1, CDH1, CD34, CACYBP, NEK7, LPAR3, ATXN1L, TGIF1, DAB2, TBL1XR1, FBXO43, SLC38A7, KLF13, YEATS4, PRKAG2, NT5C2, SFRP2, ERRFI1, PDK1, TRIM13, DGKH, DSP, GFI1, HIP1, CAMK2A, SCN8A, PTPN18, TCF4, COPS4, CDKN2A, HIC1, TICAM1, MLXIPL, ERCC6, EHD1, HSPA8, SMARCA2, CD276, PXN, NUPR1, RGS3, SATB1, CD47, RAF1, KCNJ2, DUSP22, F11R, PTPRJ, LRP5, REST, SLC30A5
Column: cb500018s_si_002.xls-Supplemental_Table_6-biological_process
Caption: cb500018s_si_002.xls

Genes (72): RTN4RL2, SULF2, HIC1, LRP5, F11R, ST8SIA4, MEF2C, RNGTT, SFRP2, EHD1, FUT8, MLXIPL, DAB2, DNAJB12, PLEKHG4, HINT1, BCL6B, REST, LPAR3, PSAP, PRKAG2, TCF4, HIP1, HSPA8, TPD52, UBC, COPS4, KCNK13, CD34, CAMK2A, LDLRAD3, CDKN2A, TBL1XR1, DSP, CD276, KLF13, MITF, TICAM1, SATB1, XBP1, SMARCA2, ERCC6, FBXL2, ERRFI1, CD47, CDH1, LOX, CDC42, TXK, MBNL1, SCN8A, PXN, UBE2L3, RGS3, TBC1D31, RIN2, SLC16A7, GFI1, SLC44A2, TGIF1, RAF1, NEK7, PTPRJ, ETV6, CACYBP, PLEK2, PDK1, CXCR5, CALCOCO1, MXI1, DUSP22, PKN3
Column: cb500018s_si_002.xls-Supplemental_Table_6-Unnamed_6
Caption: cb500018s_si_002.xls

Genes (69): CCDC80, HIP1, ADGRL2, PSAP, CALCOCO1, LTA4H, PTPRJ, DAB2, DGKH, TBL1XR1, TGIF1, HOXA6, GCNT2, UBC, RNGTT, SFRP2, GFI1, F11R, RGS3, MLXIPL, TSC22D3, FUT8, MITF, PKN3, CDKN2A, TRIM13, TBC1D31, TICAM1, DNAJC22, CD34, NAV2, CACYBP, CDH1, COPS4, ERCC6, SLC4A8, ETV6, PRKAG2, SLC16A7, CDC42, XBP1, TXK, PXN, MEF2C, ERRFI1, TXNRD1, CAMK2A, RAF1, TCF4, LRP5, CTSC, DUSP22, GPSM2, LPAR3, CD47, SMARCA2, DSP, HIC1, CD276, NUPR1, TRERF1, SULF2, SLC30A5, MXI1, KLF13, REST, HSPA8, ST8SIA4, CXCR5
Column: cb500018s_si_002.xls-Supplemental_Table_6-Unnamed_7
Caption: cb500018s_si_002.xls

Genes (57): CXCR5, SULF2, ERCC6, PXN, RGS3, FUT8, DSP, PSAP, TRIM13, F11R, CAMK2A, TRERF1, PTPRJ, CALCOCO1, YEATS4, IQSEC1, TXK, CD47, SLC38A7, SLC30A5, CDC42, TXNRD1, MITF, RAF1, MXI1, LPAR3, CD276, CDKN2A, EHD1, MICALL2, MLXIPL, XBP1, HSPA8, SLC44A2, CD34, SFRP2, DAB2, GFI1, MEF2C, TSC22D3, ERRFI1, TGIF1, NEK7, NUPR1, HINT1, CTSC, HIC1, KLF13, CDH1, PRKAG2, SATB1, HIP1, TBC1D31, DUSP22, REST, DGKH, LRP5
Column: cb500018s_si_002.xls-Supplemental_Table_6-Unnamed_8
Caption: cb500018s_si_002.xls

Genes (61): MBNL1, PDK1, EHD1, LPAR3, TRIM13, DAB2, RAF1, SLC38A7, TICAM1, DNAJB12, NT5C2, HSPA8, CD276, RGS3, ERRFI1, RIN2, CDC42, REST, FBXL2, CAMK2A, CXCR5, MLXIPL, LDLRAD3, HOXA6, SLC44A2, ERCC6, TXK, RAB3IL1, MGST2, PXN, LRP5, NUPR1, HIC1, PRKAG2, GPSM2, MEF2C, KLF13, GFI1, SMARCA2, DUSP22, XBP1, CDKN2A, PTPRJ, TCF4, UBE2L3, PDE4C, GCNT2, HIP1, CDH1, SFRP2, ZC3H12A, SATB1, MITF, DSE, UBC, CD34, DSP, DGKH, SULF2, F11R, VPS54
Column: cb500018s_si_002.xls-Supplemental_Table_6-Unnamed_9
Caption: cb500018s_si_002.xls

Genes (62): F11R, RAF1, MLXIPL, PXN, TPK1, GFI1, HIP1, PKN3, SMARCA2, CDH1, MXI1, PLEK2, TBL1XR1, PDE4C, MEF2C, ERRFI1, LPAR3, PRKAG2, TICAM1, CD276, CDC42, DAB2, CD34, EHD1, MITF, DNAJC22, CD47, CDKN2A, SFRP2, RGMB, YEATS4, PSAP, SLC44A2, DUSP22, DSP, SLC30A5, REST, HSPA8, HOXA6, PTPRJ, ZC3H12C, TPD52, SLC4A8, ERCC6, TSC22D3, GPSM2, CXCR5, FBXO43, HIC1, SLC45A1, ZFP36L2, LOX, NUPR1, TXK, RGS3, RNGTT, LRP5, UBC, KLF13, TGIF1, XBP1, FBXL2
Column: cb500018s_si_002.xls-Supplemental_Table_6-Unnamed_10
Caption: cb500018s_si_002.xls

Genes (60): TCF4, TBL1XR1, PSAP, DAB2, FBXO43, MEF2C, LPAR3, SLC4A8, ETV6, CDKN2A, TXK, PTPRJ, PRKAG2, SCN8A, UBC, HOXA6, FUT8, TPK1, SFRP2, LTA4H, CD34, TRIM13, RIN2, CDH1, SULF2, XBP1, SLC44A2, HSPA8, REST, CTSC, SLC45A1, PXN, MXI1, KLF13, DUSP22, PKN3, ERCC6, TRERF1, DGKH, HIC1, MLXIPL, GFI1, HIP1, ERRFI1, NUPR1, DSP, SATB1, RNGTT, IQSEC1, FBXL2, MITF, TICAM1, TGIF1, LOX, CDC42, LRP5, RAF1, ZC3H12A, LDLRAD3, MICALL2
Column: cb500018s_si_002.xls-Supplemental_Table_6-Unnamed_11
Caption: cb500018s_si_002.xls

Genes (56): PTPRJ, SLC4A8, NAV2, CDKN2A, SATB1, SULF2, CDC42, ERRFI1, UBC, CDH1, HIC1, PXN, KLF13, REST, PLPP5, MLXIPL, TICAM1, SFRP2, TGIF1, DUSP22, MXI1, EHD1, RAF1, ERCC6, MEF2C, FUT8, FBXO43, IQSEC1, PSAP, RTN4RL2, ST8SIA4, NUPR1, KCNJ2, TSC22D3, GPSM2, GFI1, TCF4, DGKH, RGMB, HSPA8, LRP5, UBE2L3, DAB2, TXNRD1, LPAR3, LOX, RAB3IL1, DSP, HIP1, GCNT2, TXK, PRKAG2, CXCR5, MITF, F11R, LTA4H
Column: cb500018s_si_002.xls-Supplemental_Table_6-Unnamed_12
Caption: cb500018s_si_002.xls

Genes (51): LRP5, CDKN2A, SFRP2, LDLRAD3, FUT8, HOXA6, PDE4C, ERRFI1, KLF13, RTN4RL2, PTPRJ, TXK, TGIF1, VPS54, DUSP22, MLXIPL, RIN2, SATB1, F11R, LPAR3, PDK1, TICAM1, MGST2, XBP1, SCN8A, PXN, PRKAG2, RAF1, HIC1, MEF2C, UBC, TBC1D31, FBXO43, HIP1, RGMB, CDH1, KCNJ2, NEK7, EHD1, ERCC6, REST, GCNT2, TRIM13, HSPA8, MITF, MBNL1, ADGRL2, GFI1, LOX, DAB2, TPD52
Column: cb500018s_si_002.xls-Supplemental_Table_6-Unnamed_13
Caption: cb500018s_si_002.xls

Genes (47): SFRP2, GPSM2, TGIF1, PLEKHG4, UBC, DSP, REST, TICAM1, TSC22D3, LPAR3, MLXIPL, MEF2C, SATB1, YEATS4, MITF, SMARCA2, GFI1, PTPRJ, RAF1, PRKAG2, LOX, HIP1, F11R, XBP1, HSPA8, TXK, LRP5, P4HA2, GCNT2, KLF13, MXI1, MCOLN3, ERRFI1, CDKN2A, VPS54, RGS3, FBXL2, ERCC6, LDLRAD3, FUT8, TCF4, DGKH, PXN, PSAP, DAB2, DUSP22, HIC1
Column: cb500018s_si_002.xls-Supplemental_Table_6-Unnamed_14
Caption: cb500018s_si_002.xls

Genes (49): ZSCAN2, TBL1XR1, ERCC6, MXI1, MLXIPL, PELP1, HIC1, LRP5, TXNRD1, HSPA8, MICALL2, GPSM2, ADGRL2, SMARCA2, MBNL1, RGMB, ERRFI1, PDE4C, PXN, TPD52, SFRP2, PTPN18, FBXO43, XBP1, TICAM1, TGIF1, PTPRJ, HOXA6, NEK7, DAB2, TPK1, UBC, LPAR3, GCNT2, F11R, DUSP22, GFI1, KLF13, PRKAG2, LTA4H, MEF2C, PSAP, ZFP36L2, NUPR1, RAF1, HIP1, REST, PDK1, TXK
Column: cb500018s_si_002.xls-Supplemental_Table_6-Unnamed_15
Caption: cb500018s_si_002.xls

Genes (48): TSC22D3, UBE2L3, REST, NEK7, LRP5, NUPR1, MEF2C, GFI1, GPSM2, HOXA6, KLF13, DUSP22, MITF, PTPRJ, MLXIPL, SMARCA2, EHD1, PXN, PSAP, HIP1, PRKAG2, LPAR3, LTA4H, ZSCAN2, RGMB, XBP1, RAF1, PKN3, TCF4, SFRP2, RNGTT, PDE4C, LOX, TICAM1, TRIM13, FUT8, HSPA8, HIC1, MXI1, ERRFI1, UBC, TBL1XR1, TXK, MICALL2, RGS3, PELP1, ERCC6, ZC3H12A
Column: cb500018s_si_002.xls-Supplemental_Table_6-Unnamed_16
Caption: cb500018s_si_002.xls

Genes (49): MXI1, HIC1, MLXIPL, ADGRL2, LPAR3, SLC30A5, HSPA8, MGST2, RAF1, PXN, PLEKHG4, REST, IQSEC1, LTA4H, GFI1, TXNRD1, FBXO43, TCF4, P4HA2, TBL1XR1, PTPRJ, ERRFI1, PRKAG2, KLF13, TICAM1, HOXA6, SFRP2, PELP1, MITF, SMARCA2, NUPR1, RNGTT, RGMB, ERCC6, PSAP, TRERF1, GCNT2, RGS3, F11R, LRP5, XBP1, UBC, UBE2L3, SATB1, ETV6, TGIF1, MEF2C, GPSM2, HIP1
Column: cb500018s_si_002.xls-Supplemental_Table_6-Unnamed_17
Caption: cb500018s_si_002.xls

Genes (41): TGIF1, SFRP2, RGS3, MLXIPL, NEK7, PKN3, LRP5, P4HA2, PXN, TICAM1, F11R, TCF4, LPAR3, NUPR1, NAV2, PRKAG2, RNGTT, ERRFI1, XBP1, MBNL1, GFI1, HIC1, HIP1, TXK, HSPA8, RAB3IL1, KLF13, FUT8, MGST2, SULF2, REST, SATB1, UBC, RAF1, TRERF1, SMARCA2, PSAP, MEF2C, TSC22D3, MITF, TBL1XR1
Column: cb500018s_si_002.xls-Supplemental_Table_6-Unnamed_18
Caption: cb500018s_si_002.xls

Genes (42): TSC22D3, MCOLN3, KLF13, LTA4H, PTPRJ, PRKAG2, TICAM1, SFRP2, HSPA8, SMARCA2, TGIF1, UBC, LRP5, PDK1, MLXIPL, MBNL1, UBE2L3, GFI1, SATB1, LOX, PKN3, NUPR1, MITF, RNGTT, RIN2, YEATS4, TBL1XR1, RAF1, REST, XBP1, PTPN18, FUT8, TCF4, RGS3, HIC1, MEF2C, HINT1, IQSEC1, RAB3IL1, HIP1, FBXO43, SLC44A2
Column: cb500018s_si_002.xls-Supplemental_Table_6-Unnamed_19
Caption: cb500018s_si_002.xls

Genes (37): KLF13, LRP5, SCN8A, NUPR1, UBC, TGIF1, PTPN18, GFI1, MBNL1, RIN2, TCF4, TXK, RGS3, XBP1, TBL1XR1, HIP1, MXI1, REST, GCNT2, YEATS4, GPSM2, TPK1, LDLRAD3, SATB1, P4HA2, MLXIPL, TRERF1, SFRP2, TSC22D3, LPAR3, MITF, PRKAG2, PKD1L2, PTPRJ, LOX, MEF2C, PXN
Column: cb500018s_si_002.xls-Supplemental_Table_6-Unnamed_20
Caption: cb500018s_si_002.xls

Genes (38): SMARCA2, PKN3, TSC22D3, TGIF1, PTPRJ, TRERF1, UBC, PLEKHG4, RGS3, LPAR3, TCF4, HIC1, MEF2C, NAV2, SLC30A5, PSAP, HSPA8, TXK, PRKAG2, MITF, MBNL1, SATB1, SLC44A2, MXI1, SCN8A, PELP1, SLC16A7, SFRP2, TICAM1, KLF13, ADGRL2, LRP5, XBP1, GFI1, LTA4H, RAF1, MLXIPL, PXN
Column: cb500018s_si_002.xls-Supplemental_Table_6-Unnamed_21
Caption: cb500018s_si_002.xls

Genes (36): NAV2, TRERF1, PRKAG2, TGIF1, NEK7, HIP1, LRP5, TXK, SULF2, UBC, PTPRJ, PXN, MEF2C, MGST2, TICAM1, LPAR3, PTPN18, SATB1, KLF13, YEATS4, SLC30A5, UBE2L3, PSAP, NUPR1, MXI1, MITF, ST8SIA4, SMARCA2, TSC22D3, GPSM2, REST, HINT1, MBNL1, SLC16A7, MLXIPL, RAF1
Column: cb500018s_si_002.xls-Supplemental_Table_6-Unnamed_22
Caption: cb500018s_si_002.xls

Genes (33): TSC22D3, REST, RAF1, YEATS4, NUPR1, TPK1, HIC1, MLXIPL, RGMB, TXK, HSPA8, SCN8A, TRERF1, TBL1XR1, UBC, SFRP2, MXI1, TGIF1, UBE2L3, MEF2C, RGS3, LDLRAD3, XBP1, LRP5, SLC30A5, PXN, SLC35F2, LPAR3, TPD52, MITF, RNGTT, PTPRJ, PSAP
Column: cb500018s_si_002.xls-Supplemental_Table_6-Unnamed_23
Caption: cb500018s_si_002.xls

Genes (30): TCF4, UBC, HIP1, SMARCA2, UBE2L3, PXN, P4HA2, LPAR3, MEF2C, PSAP, NEK7, RAF1, MITF, SLC35F2, ADGRL2, TICAM1, REST, MXI1, SLC38A7, SFRP2, MLXIPL, PTPRJ, TXK, XBP1, RGMB, KLF13, PDE4C, SATB1, LRP5, YEATS4
Column: cb500018s_si_002.xls-Supplemental_Table_6-Unnamed_24
Caption: cb500018s_si_002.xls

Genes (33): RGMB, SLC30A5, ZC3H12A, REST, PTPRJ, MITF, RAF1, MXI1, HOXA6, LDLRAD3, SFRP2, UBE2L3, TRIM13, PKN3, ZSCAN2, ST8SIA4, TGIF1, SLC38A7, SMARCA2, LRP5, SATB1, UBC, XBP1, NT5C2, MLXIPL, NUPR1, SLC44A2, PRKAG2, TBL1XR1, MBNL1, TICAM1, TXNRD1, YEATS4
Column: cb500018s_si_002.xls-Supplemental_Table_6-Unnamed_25
Caption: cb500018s_si_002.xls

Genes (36): SFRP2, PTPRJ, ZFP36L2, MXI1, XBP1, LOX, RTN4RL2, SLC4A8, SATB1, TBL1XR1, TRERF1, RAF1, TXK, TPST2, UBE2L3, MBNL1, YEATS4, PTPN18, PXN, MEF2C, REST, RGS3, SLC44A2, P4HA2, SULF2, SMARCA2, ZSCAN2, NUPR1, TSC22D3, PLEK2, ST8SIA4, MLXIPL, RGMB, PDK1, LPAR3, TCF4
Column: cb500018s_si_002.xls-Supplemental_Table_6-Unnamed_26
Caption: cb500018s_si_002.xls

Genes (27): TRIM13, SCN8A, YEATS4, PRKAG2, RAF1, SLC4A8, SULF2, TCF4, TGIF1, SFRP2, PDE4C, SATB1, ZSCAN2, REST, NUPR1, UBC, PXN, MITF, TSC22D3, TBL1XR1, PTPRJ, SPIRE2, ADGRL2, MEF2C, TPST2, LRP5, SMARCA2
Column: cb500018s_si_002.xls-Supplemental_Table_6-Unnamed_27
Caption: cb500018s_si_002.xls

Genes (30): SMARCA2, RTN4RL2, PELP1, TSC22D3, TPD52, TCF4, TRIM13, RGMB, PDK1, ZSCAN2, SLC44A2, ZFP36L2, TGIF1, ST8SIA4, SFRP2, LRP5, PXN, MITF, TXNRD1, PRKAG2, MLXIPL, XBP1, MBNL1, TBL1XR1, SPIRE2, RAF1, TXK, TICAM1, PTPRJ, REST
Column: cb500018s_si_002.xls-Supplemental_Table_6-Unnamed_28
Caption: cb500018s_si_002.xls

Genes (31): RAF1, SFRP2, SATB1, SULF2, RGMB, PXN, PRKAG2, MXI1, LTA4H, RGS3, TSC22D3, TPD52, TRIM13, MLXIPL, XBP1, NUPR1, MEF2C, SMARCA2, TGIF1, ZSCAN2, REST, UBC, PKD1L2, TXK, SLC30A5, PTPRJ, TCF4, VPS54, TPST2, TRERF1, TBL1XR1
Column: cb500018s_si_002.xls-Supplemental_Table_6-Unnamed_29
Caption: cb500018s_si_002.xls

Genes (28): ST8SIA4, SFRP2, MXI1, TICAM1, PDE4C, XBP1, NUPR1, RGS3, UBC, PXN, TCF4, PSAP, TPK1, MBNL1, RTN4RL2, TSC22D3, TRIM13, SATB1, RAF1, UBE2L3, RGMB, PKN3, TGIF1, MITF, TBL1XR1, REST, TXK, SULF2
Column: cb500018s_si_002.xls-Supplemental_Table_6-Unnamed_30
Caption: cb500018s_si_002.xls

Genes (22): SATB1, TRERF1, YEATS4, UBE2L3, RNGTT, SMARCA2, SFRP2, RAF1, NUPR1, VPS54, TCF4, TPD52, ZFP36L2, MCOLN3, TGIF1, TXK, PLEK2, UBC, TICAM1, PDK1, REST, MLXIPL
Column: cb500018s_si_002.xls-Supplemental_Table_6-Unnamed_31
Caption: cb500018s_si_002.xls

Genes (23): TGIF1, PDK1, PKD1L2, TRERF1, TRIM13, RGMB, TXK, MXI1, UBC, TICAM1, TXNRD1, TSC22D3, TBL1XR1, SFRP2, SMARCA2, ST8SIA4, XBP1, SATB1, REST, YEATS4, PRKAG2, MEF2C, VPS54
Column: cb500018s_si_002.xls-Supplemental_Table_6-Unnamed_32
Caption: cb500018s_si_002.xls

Genes (22): TXNRD1, MITF, TICAM1, TXK, NUPR1, SMARCA2, XBP1, RGMB, PRKAG2, SFRP2, PKN3, YEATS4, PTPRJ, UBE2L3, SLC44A2, TRERF1, TSC22D3, TCF4, ZSCAN2, TBL1XR1, UBC, SULF2
Column: cb500018s_si_002.xls-Supplemental_Table_6-Unnamed_33
Caption: cb500018s_si_002.xls

Genes (22): PLEK2, PRKAG2, SLC44A2, UBE2L3, TRERF1, YEATS4, ST8SIA4, TXK, TGIF1, PXN, TCF4, SFRP2, UBC, TSC22D3, MLXIPL, ZC3H12A, SULF2, TPST2, PSAP, TBL1XR1, XBP1, PDK1
Column: cb500018s_si_002.xls-Supplemental_Table_6-Unnamed_34
Caption: cb500018s_si_002.xls

Genes (18): TICAM1, UBC, PTPRJ, TGIF1, TBL1XR1, RAF1, TCF4, TXK, TRIM13, XBP1, SMARCA2, UBE2L3, PRKAG2, NAV2, TSC22D3, ZSCAN2, YEATS4, SLC44A2
Column: cb500018s_si_002.xls-Supplemental_Table_6-Unnamed_35
Caption: cb500018s_si_002.xls

Genes (16): TGIF1, YEATS4, TICAM1, SULF2, RGMB, PXN, PSAP, TCF4, UBC, TXK, REST, XBP1, SMARCA2, NUPR1, UBE2L3, TRERF1
Column: cb500018s_si_002.xls-Supplemental_Table_6-Unnamed_36
Caption: cb500018s_si_002.xls

Genes (16): SULF2, TRERF1, TICAM1, UBE2L3, PSAP, TGIF1, TSC22D3, RAF1, PTPRJ, RGS3, YEATS4, TBL1XR1, ZFP36L2, ZSCAN2, UBC, RGMB
Column: cb500018s_si_002.xls-Supplemental_Table_6-Unnamed_37
Caption: cb500018s_si_002.xls

Genes (16): VPS54, UBC, TXK, TBL1XR1, RGS3, PTPRJ, YEATS4, PXN, TCF4, ZFP36L2, REST, UBE2L3, TPK1, TSC22D3, TRERF1, RIN2
Column: cb500018s_si_002.xls-Supplemental_Table_6-Unnamed_38
Caption: cb500018s_si_002.xls

Genes (12): TGIF1, ZFP36L2, RGMB, TCF4, YEATS4, RAF1, UBC, TSC22D3, TXK, PXN, SFRP2, SATB1
Column: cb500018s_si_002.xls-Supplemental_Table_6-Unnamed_39
Caption: cb500018s_si_002.xls

Genes (12): REST, UBC, ZFP36L2, SFRP2, UBE2L3, TXK, TGIF1, SLC44A2, RGS3, RAF1, TXNRD1, TICAM1
Column: cb500018s_si_002.xls-Supplemental_Table_6-Unnamed_40
Caption: cb500018s_si_002.xls

Genes (10): SATB1, REST, TRERF1, YEATS4, SMARCA2, SULF2, TICAM1, RGMB, UBC, UBE2L3
Column: cb500018s_si_002.xls-Supplemental_Table_6-Unnamed_41
Caption: cb500018s_si_002.xls

Genes (9): RGS3, SFRP2, XBP1, UBE2L3, TRIM13, TRERF1, ZFP36L2, RTN4RL2, TBL1XR1
Column: cb500018s_si_002.xls-Supplemental_Table_6-Unnamed_42
Caption: cb500018s_si_002.xls

Genes (9): SMARCA2, TRIM13, TCF4, XBP1, TXK, YEATS4, SATB1, RIN2, TGIF1
Column: cb500018s_si_002.xls-Supplemental_Table_6-Unnamed_43
Caption: cb500018s_si_002.xls

Genes (10): TICAM1, YEATS4, SFRP2, UBC, RTN4RL2, ZFP36L2, TXK, TBL1XR1, SCN8A, TGIF1
Column: cb500018s_si_002.xls-Supplemental_Table_6-Unnamed_44
Caption: cb500018s_si_002.xls

Genes (8): XBP1, UBC, TRIM13, TCF4, SFRP2, TICAM1, ZFP36L2, SMARCA2
Column: cb500018s_si_002.xls-Supplemental_Table_6-Unnamed_45
Caption: cb500018s_si_002.xls

Genes (9): TRERF1, TXK, TGIF1, TBL1XR1, SLC44A2, SMARCA2, ZSCAN2, YEATS4, XBP1
Column: cb500018s_si_002.xls-Supplemental_Table_6-Unnamed_46
Caption: cb500018s_si_002.xls

Genes (7): ST8SIA4, TRIM13, YEATS4, TXNRD1, TICAM1, SULF2, TCF4
Column: cb500018s_si_002.xls-Supplemental_Table_6-Unnamed_47
Caption: cb500018s_si_002.xls

Genes (6): TGIF1, TRERF1, TSC22D3, SULF2, UBC, TBL1XR1
Column: cb500018s_si_002.xls-Supplemental_Table_6-Unnamed_48
Caption: cb500018s_si_002.xls

Genes (5): TGIF1, TSC22D3, TXK, TICAM1, XBP1
Column: cb500018s_si_002.xls-Supplemental_Table_6-Unnamed_49
Caption: cb500018s_si_002.xls

Genes (5): TICAM1, UBC, TRERF1, TXK, TPD52
Column: cb500018s_si_002.xls-Supplemental_Table_6-Unnamed_50
Caption: cb500018s_si_002.xls

Genes (5): TXK, TSC22D3, UBE2L3, TRIM13, XBP1
Column: cb500018s_si_002.xls-Supplemental_Table_6-Unnamed_52
Caption: cb500018s_si_002.xls

Paper: PMC4076021 (part 6 of 6)
